Gene lists read by software from the paper's tables and supplementary files (Rummagene). Names were converted to human gene symbols, whatever the organism studied; row order is not kept.

Genes (6): GAPDH, H3-5, KRT1, KRT14, MMP1, MMP15
Column: mmc2.docx-0-Symbol

Paper: PMC6909080
